Paper: PMC4199571
Source: Rummagene, which extracts columns of genes from supplementary tables. Genes are given as human symbols even where the study used another organism, and not in the table's order.

Column: pntd.0003243.s003.docx-0-Genes
Caption: population for TB booster vaccines: BCG-vaccinated children without TB disease. Of 45 biomarkers tested (**Table S1**)  Genes investigated in the dcRT-MLPA and their functions.(DOCX)  Click here for additional data file
Genes (47): SEC14L1, TGFBR2, SPP1, CCL19, TNF, CCL13, FOXP3, IL7R, IL4, IL22RA1, LAG3, FPR1, NCAM1, TGFB1, IL2RA, CD4, GAPDH, TNFRSF18, CCL4, FASLG, RAB33A, CD8A, CXCL10, TNFRSF1A, IL10, TNFRSF1B, ABR, CTLA4, CD19, RAB13, LTF, RAB24, CASP8, CCL22, BCL2, CD163, B2M, CD3E, CXCR5, MARCO, BPI, GUSB, MMP9, CD14, CCR7, FCGR1A, TIMP2
